Paper: PMC9468663
Gene lists read by software from the paper's tables and supplementary files (Rummagene). Names were converted to human gene symbols, whatever the organism studied; row order is not kept.

Column: Table1.XLSX-Sheet1-Gene_Symbol
Caption: Click here for additional data file
Genes (10): FDX1 PDHA1 DLD PDHB DLAT MTF1 CDKN2A GLS LIPT1 LIAS
